Paper: PMC6984796 (part 1 of 16)
Source: Rummagene, which extracts columns of genes from supplementary tables. Genes are given as human symbols even where the study used another organism, and not in the table's order.

Column: Supplementary_Data2.xlsx-Nx_siMB_MDA-MB468-Unnamed_27; Supplementary_Data2.xlsx-Nx_siMB_MDA-MB468-Unnamed_29; Supplementary_Data2.xlsx-Nx_siMB_MDA-MB468-Unnamed_31
Caption: expressed between siMB and MB+ control cells under equivalent oxygen conditions (Tables I and **SI**)
Genes (1868): AAGAB, AARS1, AATF, ABCA7, ABCF1, ABCF2, ABHD11, ABTB2, ACADVL, ACAT1, ACAT2, ACBD3, ACCS, ACD, ACER3, ACIN1, ACOX1, ACOX2, ACP6, ACSF2, ACSF3, ACSS2, ACTN4, ACTR1B, ACTR5, ADAM15, ADAM17, ADAM8, ADAR, ADAT1, ADCK2, ADCY3, ADGRF1, ADGRG1, ADGRG6, ADPRS, ADSL, AFG2B, AFTPH, AGA, AGAP1, AGBL5, AGRN, AHNAK, AIFM1, AIP, AK4, AKAP10, AKAP8L, AKAP9, AKR1B10, AKR1C2, AKR1C3, AKR7A2, ALCAM, ALDH16A1, ALDH1B1, ALDH3B2, ALDH5A1, ALDH7A1, ALDH9A1, ALG5, ALG6, ALKBH3, ALMS1, ALPG, ALPP, ALS2CL, AMH, AMOTL2, AMZ2, ANGEL2, ANKRD11, ANKRD12, ANKRD16, ANKRD18A, ANKRD27, ANKRD52, ANKS1A, ANKS6, ANO1, ANO10, ANO9, ANP32B, ANP32E, ANPEP, ANXA7, AP1B1, AP1G1, AP2A2, AP2S1, AP3B1, AP3D1, AP5M1, APBA3, APBB3, APIP, APLF, APMAP, APOBEC3B, APOL1, APOL2, APOL3, APOLD1, ARAP1, ARCN1, ARF1, ARFGAP2, ARGLU1, ARHGAP27, ARHGAP29, ARHGAP40, ARHGAP45, ARHGEF10L, ARHGEF11, ARHGEF16, ARHGEF37, ARHGEF39, ARHGEF6, ARID3A, ARMC9, ARNT, ARPC2, ARRDC2, ARSA, ART3, ARTN, ARV1, ARVCF, ASAP1, ASAP2, ASCC2, ASCC3, ASNS, ASNSD1, ASPM, ASPSCR1, ASXL1, ASXL2, ATAD3A, ATAD3B, ATF4, ATF7IP, ATG16L1, ATG2A, ATG4B, ATIC, ATL2, ATN1, ATP10D, ATP13A5, ATP1B3, ATP2C2, ATP5F1A, ATP5F1C, ATP5PO, ATP6V0A4, ATP6V1B1, ATRAID, ATXN3, AURKA, AVL9, AZIN1, B3GNT3, B3GNT4, BACE1, BAG1, BARD1, BBS2, BBS4, BCAM, BCAP29, BCAS2, BCAS4, BCL3, BCL9L, BCLAF1, BCR, BFSP1, BICDL2, BIN2, BLTP3A, BLTP3B, BLVRA, BMS1, BRAT1, BRCA1, BRD9, BRWD1, BSG, BSPRY, BTF3, BUB1, BUB1B, C11orf24, C11orf68, C17orf58, C19orf53, C1QBP, C1RL, C1orf116, C1orf174, C20orf96, C22orf23, C2CD2L, C2orf76, C3orf52, C5orf46, C6orf132, C6orf141, CABLES2, CALML5, CALR, CAMKK2, CAMTA2, CANX, CAP1, CAPG, CAPN10, CAPN13, CAPN2, CAPRIN1, CAPZB, CARMIL1, CASKIN2, CASP4, CASP7, CBLC, CBX3, CBX8, CCDC124, CCDC134, CCDC137, CCDC14, CCDC18, CCDC28A, CCDC50, CCDC6, CCDC61, CCDC69, CCDC71, CCDC82, CCDC9, CCDC90B, CCDC91, CCDC9B, CCHCR1, CCNA2, CCNB1IP1, CCND3, CCNO, CCT3, CCT5, CCT6A, CCT7, CCT8, CCZ1, CCZ1B, CD109, CD276, CD320, CD44, CD82, CDC27, CDC42BPA, CDC42EP1, CDC6, CDCA2, CDH24, CDK11B, CDK5RAP2, CDKAL1, CDT1, CEBPZ, CELSR1, CENPF, CENPI, CENPM, CENPQ, CEP164, CEP170B, CEP192, CEP85, CERCAM, CERS4, CFAP36, CHAF1A, CHCHD10, CHCHD6, CHD1, CHD1L, CHD4, CHEK1, CHID1, CHMP2A, CHORDC1, CHPF, CHPF2, CHRAC1, CHST12, CHST15, CHTF18, CHUK, CIAO1, CIAPIN1, CIRSR, CIZ1, CKAP2, CKAP2L, CLASRP, CLDN8, CLINT1, CLIP2, CLK1, CLPB, CLPTM1, CLSPN, CMPK1, CMSS1, CMTR2, CNBP, CNDP2, CNKSR1, CNOT12, CNPPD1, CNTROB, COA7, COG2, COG3, COG4, COG5, COL18A1, COLGALT1, COMMD10, COMMD2, COPA, COPG1, COPG2, COPRS, COPS7A, COPS9, COQ3, COQ4, COQ6, COX10, COX5A, CPAMD8, CPNE1, CPOX, CPPED1, CPSF6, CPVL, CREB3L2, CRISP3, CRNKL1, CRYBG2, CSAG1, CSE1L, CSF1, CSF2RA, CSPG5, CSRNP1, CSTB, CTC1, CTNNA1, CTNND1, CTSB, CTSC, CTSH, CTSS, CTTN, CTU2, CUX1, CWC22, CXCL16, CYB5R2, CYBA, CYP20A1, CYP4B1, CYTH2, D2HGDH, DAG1, DALRD3, DAPL1, DAZAP1, DBN1, DBT, DCAF13, DCAF15, DCDC2, DCLRE1B, DCP2, DCTN1, DCTN4, DDOST, DDX1, DDX11, DDX18, DDX20, DDX21, DDX27, DDX31, DDX51, DDX52, DDX54, DDX56, DEK, DELE1, DENND4A, DFFA, DGCR8, DGUOK, DHCR7, DHPS, DHRS4L2, DHRSX, DHTKD1, DHX15, DHX30, DIDO1, DIS3, DLAT, DLGAP5, DMAC1, DMAC2, DMAC2L, DMKN, DNAAF5, DNAI4, DNAJA3, DNAJB11, DNAJC10, DNAJC13, DNAJC15, DNMT1, DNPEP, DNTTIP2, DOCK1, DOCK5, DOP1B, DOT1L, DPCD, DPP3, DPP7, DPY19L1, DPYD, DR1, DSCC1, DSP, DST, DSTN, DTL, DTX2, DUS3L, DUSP11, DUSP5, DVL1, DXO, DYNC2I1, DYNC2I2, DYNC2LI1, E2F2, E4F1, EARS2, ECH1, ECHDC1, ECI2, ECM1, EDEM2, EDRF1, EEF1B2, EEF1D, EFHC1, EGF, EGFL7, EHBP1L1, EIF2B5, EIF2D, EIF3I, EIF3J, EIF5, EIF5B, ELAPOR1, ELF1, ELF2, ELK1, ELMO3, ELP1, ELP2, ELP4, ELSPBP1, EMG1, EML4, ENDOD1, ENOX2, ENTPD6, EP400, EPAS1, EPB41L4A, EPCAM, EPHA1, EPHB6, EPHX1, EPN2, EPN3, EPRS1, EPS15, ERBB2, ERCC5, ERP27, ESPL1, ETAA1, EVPL, EWSR1, EXD2, EXD3, EXO1, EXO5, EXOC6, EXOSC10, EXOSC9, EXT2, EZR, F2RL1, F3, FA2H, FAABTP, FAAH, FAAP100, FAAP20, FAAP24, FAM110C, FAM120AOS, FAM193A, FAM193B, FAM220A, FAM241A, FAM50A, FANCA, FANCE, FANCG, FANCI, FARP2, FARSB, FASTKD1, FAT1, FAU, FBH1, FBLN1, FBP1, FBXL5, FBXO2, FBXO44, FBXO5, FBXO7, FBXW9, FCHO2, FDFT1, FDPS, FEZ2, FGFBP1, FH, FHIP1B, FIRRM, FJX1, FKBP8, FLNB, FLYWCH1, FNBP1, FOCAD, FRRS1, FTSJ3, FUT3, FXYD3, FXYD5, G6PD, GADD45G, GAK, GALNT6, GANC, GARIN5A, GART, GAS2L1, GATD3, GBA2, GBE1, GBP1, GBP2, GCFC2, GCN1, GDF15, GEMIN4, GEMIN5, GFM2, GFUS, GGA2, GGCX, GGPS1, GGT6, GIGYF2, GLB1, GLE1, GLMP, GLO1, GLRX2, GM2A, GMNN, GNL2, GNL3, GNL3L, GOLGA1, GOLGA2, GOLGA4, GOLGA5, GOLGA8A, GOLM1, GOLM2, GON4L, GORAB, GOT2, GPATCH1, GPATCH4, GPC1, GPD2, GPN2, GPR108, GPRC5C, GPRIN1, GPRIN2, GPX4, GRB7, GRHL1, GRIP1, GRIPAP1, GRSF1, GSAP, GSDMC, GSN, GSPT1, GSR, GTF2F2, GTF2IRD1, GTF3C5, GTPBP3, GTPBP8, GTSE1, GUCY1A1, GUSB, H1-0, H2AZ1, H2AZ2, HADH, HADHA, HADHB, HAPSTR1, HAUS8, HDAC1, HDAC2, HDDC2, HDGF, HDHD3, HDLBP, HEATR1, HECTD1, HECTD3, HEMK2, HEXB, HIBCH, HIP1R, HIRIP3, HJURP, HK2, HLA-A, HLA-B, HLA-C, HLA-E, HLA-F, HLA-G, HMGA1, HMGB1, HMGCS1, HMGN1, HMGXB3, HMMR, HNRNPA2B1, HNRNPAB, HNRNPDL, HNRNPM, HOMER2, HOOK1, HOOK2, HPF1, HPS4, HPSE, HR, HROB, HS1BP3, HSD17B4, HSP90AA1, HSP90B1, HSPA1A, HSPA1B, HSPBP1, HSPD1, HTATSF1, HTT, IBTK, ICA1, ICE1, ICE2, ICMT, ID3, IDH1, IDH3G, IER3, IFI35, IFIH1, IFITM2, IFNAR1, IFNGR2, IFT54, IFT88, IGHMBP2, IGSF3, IGSF8, IKBIP, IL15RA, IL17RB, IL17RC, IL17RE, IL22RA1, ILF3, IMP4, IMPACT, INCENP, INF2, INPP1, INPP4A, INPP5F, INPPL1, INTS11, IP6K2, IQCB1, IQCC, IQCE, IQGAP3, IRAK1, IRAK4, IREB2, IRF3, IRX3, IRX5, ITGA6, ITGB1BP1, ITGB4, ITGB5, ITM2C, ITPR3, ITPRID2, JDP2, JPH2, KANK1, KANSL1, KARS1, KATNA1, KATNB1, KCTD20, KDF1, KDM3B, KDM4A, KHDC1, KIAA0586, KIAA0753, KIAA1549, KIAA1586, KIF18A, KIF20B, KIF22, KIF23, KIF3C, KLK10, KLK5, KLK6, KMT5B, KPNA1, KRABD3, KRI1, KRR1, KRT13, KRT15, KRT16, KRT19, KRT34, KRT5, KRT7, KRT8, KTN1, KYNU, L2HGDH, L3HYPDH, LAD1, LAMA4, LAMA5, LAMC1, LANCL2, LARP1, LBR, LDAF1, LDAH, LDHD, LDLRAP1, LETMD1, LGALS3, LGALS8, LGMN, LHPP, LIMCH1, LIPA, LLGL1, LLGL2, LMF1, LRP3, LRP8, LRRC37A3, LRRC61, LRRFIP1, LSM14A, LSM3, LSR, LSS, LTBP1, LUZP1, LYAR, LYPD3, LYPD5, LYPLAL1, LYRM4, LZTR1, LZTS2, M1AP, MAB21L4, MACF1, MAEA, MAGEA6, MAGEF1, MAGIX, MAML1, MAN1B1, MAN2A2, MAN2B1, MANEA, MAP1S, MAP3K5, MAP3K6, MAP4K3, MAP4K5, MAP7, MAP7D3, MAPKAPK3, MARK3, MAST2, MCEE, MCM4, MCM8, MCPH1, MDH2, ME1, MEAK7, MECR, MEGF6, MELK, MEN1, MESD, METTL25B, METTL3, METTL4, METTL8, MFGE8, MFHAS1, MFN1, MFSD1, MFSD6, MGAT1, MGMT, MGST3, MIA3, MIB2, MICALL2, MICB, MIIP, MIMS2, MINDY1, MINK1, MIOS, MIPEP, MIS12, MIX23, MKI67, MKNK1, MLF1, MLPH, MMAB, MMADHC, MMP15, MMS19, MMS22L, MMUT, MOCOS, MOGS, MOK, MORC4, MORF4L2, MPC2, MPHOSPH10, MPHOSPH6, MPLKIP, MPPE1, MPST, MPV17L2, MRI1, MRM3, MRNIP, MROH1, MRPL13, MRPL18, MRPL37, MRPL39, MRPL46, MRPL47, MRPL9, MRPS27, MRPS30, MRPS35, MRS2, MRTFA, MSH3, MSRB2, MST1R, MT-ATP6, MT-CYB, MT-ND2, MT-ND3, MT-ND4, MT-ND5, MTARC1, MTCH2, MTF2, MTHFD1, MTHFSD, MTMR4, MTRF1L, MTRR, MUC1, MUS81, MVD, MVK, MYBBP1A, MYBL2, MYEOV, MYG1, MYH14, MYL12B, MYLIP, MYO10, MYO18A, MYO19, MYO1C, MYO1E, MYO5B, MYO9B, MYOF, MYORG, NAA25, NAA38, NADSYN1, NANS, NARF, NARS2, NAT10, NAXE, NBPF1, NBPF10, NBPF12, NBPF14, NBPF15, NCAPD2, NCAPD3, NCEH1, NCOA6, NCOA7, NCOR2, NDC80, NDUFA6, NDUFS4, NDUFV3, NEBL, NEDD4, NEIL3, NELFE, NFIC, NFKBIB, NFKBIL1, NFU1, NHERF1, NHERF2, NHSL3, NIBAN1, NIF3L1, NINJ1, NINL, NIPSNAP3A, NISCH, NIT1, NLE1, NLRC5, NLRP2, NLRX1, NME3, NME4, NOA1, NOC2L, NOL10, NOL11, NOL8, NOLC1, NOM1, NOMO2, NOP56, NOP58, NOTCH2, NOTCH3, NOXA1, NPC1, NPDC1, NPHP4, NPIPB15, NPRL3, NQO1, NQO2, NR1D2, NR1H2, NRDC, NSFL1C, NSL1, NSMAF, NSMCE1, NT5C3B, NT5DC2, NT5E, NTAQ1, NTN4, NUCB2, NUCKS1, NUCLEOLIN, NUDCD1, NUDCD3, NUDT18, NUDT2, NUDT5, NUP133, NUP153, NUP205, NUP210, NUP62CL, NUP85, NUP88, NUP98, NUPR2, NUSAP1, NVL, OAF, OBP2B, OBSL1, OCEL1, ODF2, OGDH, OGFOD3, OLFM4, OPTN, ORAI1, OSBPL9, OSER1, OSGIN1, OSMR, OSTM1, OXA1L, OXNAD1, P2RY2, P3H1, P4HB, PABPC1L, PABPC4, PACS1, PACS2, PACSIN3, PAIP1, PAK4, PANK2, PANK4, PANX1, PARK7, PARL, PARP10, PARP3, PASK, PATJ, PATL1, PAWR, PCDH1, PCGF2, PCM1, PCMT1, PCNT, PCNX2, PCNX3, PCNX4, PCSK9, PDCD11, PDCD4, PDCD5, PDE4DIP, PDHX, PDIA3, PDIA6, PDLIM5, PDLIM7, PDS5B, PDXDC1, PELP1, PEPD, PER3, PERP, PEX16, PEX2, PEX5, PFKL, PGAP6, PGLYRP4, PHF1, PHF19, PHF2, PHF20, PHF5A, PHPT1, PHRF1, PI4KA, PIEZO1, PIGK, PIGN, PIGP, PIGT, PIH1D1, PIK3R3, PIM3, PIMREG, PIN4, PKD1, PKD1L2, PKN3, PLAAT2, PLAAT4, PLCG1, PLD2, PLEC, PLEKHA4, PLEKHA6, PLEKHA7, PLEKHG2, PLEKHG4, PLEKHM1, PLEKHM2, PLEKHN1, PLIN3, PLK2, PLK4, PLOD1, PLPP2, PLRG1, PLXNA3, PLXNB2, PLXNB3, PMEPA1, PMS2, PMVK, PNN, PNPT1, POC1B, POC5, PODXL, POLD1, POLD3, POLDIP2, POLDIP3, POLE3, POLE4, POLI, POLR1A, POLR1B, POLR1E, POLR2A, POLR2E, POLR2J, POMGNT1, POMP, POMT1, POP1, POU2AF2, POU2F3, PPFIA1, PPFIBP2, PPIA, PPID, PPIE, PPIG, PPIL3, PPM1G, PPP1R15A, PPP1R26, PPP1R3F, PPP1R7, PPP4R3B, PRDX5, PRDX6, PREB, PREP, PRIM2, PRKAG2, PRMT2IP, PRMT3, PRNP, PRODH, PROM1, PROM2, PROSER1, PROSER3, PRP4K, PRPF31, PRPF8, PRPSAP2, PRR14, PRR15, PRR22, PRRC2A, PRRC2B, PRRC2C, PRRG4, PRXL2C, PSAP, PSMA4, PSMB1, PSMB6, PSMB7, PSMD13, PSMD3, PSME2, PSMF1, PSMG2, PSPH, PTGFRN, PTK2B, PTK7, PTMA, PTPN12, PTPN13, PTPN23, PTPN3, PTPRA, PTPRS, PTTG1IP, PUM3, PXDC1, PXDN, PXN, QPRT, QSOX1, R3HCC1, R3HCC1L, R3HDM2, RAB11FIP1, RAB17, RAB20, RAB23, RABGGTA, RABL6, RAD18, RAD23A, RALA, RALGAPB, RALY, RARG, RARRES1, RARS1, RARS2, RASEF, RAVER1, RAVER2, RBIS, RBM15, RBM19, RBM23, RBM28, RBM3, RBMX, RBX1, RECQL4, REEP5, REV1, REXO1, RFWD3, RGL3, RGMA, RGPD2, RGS19, RHOD, RHOT2, RHPN2, RIBC2, RIF1, RILP, RILPL1, RIN3, RIOX2, RIPK2, RIPOR2, RMI1, RMND1, RNF130, RNF149, RNF181, RNF207, RNF213, RNF216, RNF217, RNF25, RNF40, RNH1, RNLS, RNPEP, RPAP1, RPF1, RPF2, RPL10A, RPL13, RPL14, RPL19, RPL22, RPL38, RPL4, RPL6, RPL7L1, RPN2, RPP14, RPP40, RPS24, RPS6KA1, RPS6KA4, RPS7, RPS8, RRBP1, RREB1, RRM1, RRM2, RRP1, RRP15, RRP1B, RRP36, RSAD1, RSF1, RTL8A, RTL8B, RTL8C, RTN3, RUVBL2, RWDD4, RYK, S100A7, S100A7A, SAA1, SAC3D1, SACK1B, SACK1D, SACK1H, SACM1L, SAMD1, SAMM50, SAXO6, SBNO2, SCFD1, SCNN1A, SCOC, SCRIB, SCRN2, SCYL1, SCYL3, SDC1, SDC4, SDHAF4, SDR39U1, SEC14L1, SEC16A, SEC23A, SEC63, SEH1L, SELENON, SELENOO, SEMA3F, SEMA4B, SENP2, SEPTIN7, SEPTIN9, SERINC2, SERINC3, SERPINB5, SERTAD1, SESN2, SET, SETD9, SETX, SEZ6L2, SF3B1, SFI1, SFPQ, SFSWAP, SFXN2, SGCE, SGK1, SGO2, SH2B2, SH2D4A, SH3BGR, SH3BP4, SH3GLB2, SH3RF2, SHCBP1, SHISA4, SHLD1, SHLD2, SHROOM3, SIGIRR, SIPA1L2, SIRAL2, SIRT6, SKA1, SKA3, SKAP2, SKIC2, SKIC3, SKIL, SLC15A3, SLC16A1, SLC19A1, SLC25A1, SLC25A21, SLC25A23, SLC25A26, SLC25A39, SLC25A43, SLC25A45, SLC25A5, SLC26A6, SLC2A10, SLC2A4RG, SLC30A9, SLC35E2B, SLC37A1, SLC37A4, SLC38A10, SLC38A7, SLC39A11, SLC39A13, SLC39A6, SLC39A7, SLC3A2, SLC41A3, SLC44A1, SLC44A2, SLC45A4, SLC4A11, SLC52A3, SLC5A6, SLC75A1, SLCO3A1, SLFN11, SLFN13, SLU7, SLX9, SMAD3, SMAP1, SMARCA2, SMC5, SMC6, SMG6, SMIM29, SMPD1, SMPD2, SMTN, SMUG1, SMYD2, SMYD4, SNAP47, SNX19, SOD1, SOD2, SON, SORBS3, SORL1, SORT1, SOWAHC, SP110, SP140L, SPAG1, SPAG7, SPATA20, SPATA2L, SPC24, SPCS1, SPDL1, SPEN, SPHK1, SPOUT1, SPRTN, SPTBN2, SQSTM1, SRBD1, SRD5A1, SREBF1, SRGAP2, SRM, SRP14, SRP9, SRPRA, SRPRB, SRRM2, SRSF4, SSBP1, SSH3, SSR1, SSX2IP, ST14, ST3GAL4, ST6GAL1, STAP2, STARD3, STARD8, STAU1, STAU2, STIL, STIM1, STK11IP, STN1, STRA6, STRN4, STT3A, STX10, STXBP2, SUCLA2, SUGP2, SULT1A1, SUMF2, SUN1, SUPT20H, SURF2, SUSD2, SWI5, SYDE2, SYF2, SYMPK, SYNCRIP, SYNE4, SYNGR1, SYNM, SYTL3, TACC2, TACSTD2, TADA2A, TAF1B, TAF1C, TAF2, TAF8, TARBP1, TASOR, TASOR2, TBATA, TBC1D1, TBC1D13, TBC1D16, TBC1D17, TBC1D25, TBC1D4, TBC1D7, TBCC, TBCD, TBCE, TC2N, TCEA2, TCF19, TCHH, TCIRG1, TCP1, TDP1, TDP2, TELO2, TENT5B, TEP1, TFDP1, TFRC, TGS1, THADA, THAP4, THAP7, THBS1, THG1L, THNSL2, THOC3, THOC5, TIMELESS, TIMM17B, TIMM21, TIMM23, TIPIN, TJAP1, TJP1, TJP2, TJP3, TK1, TKT, TLE4, TLE5, TLN1, TLR1, TLR5, TM2D3, TM9SF3, TMA16, TMCO1, TMEM106B, TMEM120A, TMEM132A, TMEM134, TMEM175, TMEM177, TMEM18, TMEM185A, TMEM187, TMEM216, TMEM223, TMEM242, TMEM25, TMEM260, TMEM39B, TMEM44, TMEM79, TMEM81, TMEM87A, TMEM8B, TMPO, TMPRSS2, TMPRSS3, TMPRSS4, TMTC4, TMX4, TNFAIP2, TNFRSF12A, TNRC18, TOLLIP, TOM1, TOP1MT, TOPBP1, TOR1AIP1, TOR2A, TP53, TP53BP1, TP53RK, TPM4, TRAF3, TRAFD1, TRAPPC10, TRAPPC12, TRAPPC8, TRIB2, TRIM24, TRIM33, TRIM65, TRIP11, TRIP4, TRIP6, TRMO, TRMT10C, TRMT6, TRMU, TROAP, TRPV6, TSC22D3, TSEN15, TSEN54, TSKU, TSLIG2, TSLIG3C, TSSC4, TST, TTC22, TTC27, TTC3, TTC32, TTC38, TTC5, TTC9, TTF2, TTYH3, TUBA1A, TUBB, TUBGCP6, TULP3, TUSC1, TVP23B, TXNDC17, TXNL1, TXNL4A, TXNRD2, TYSND1, TYW1, U2AF1, UAP1, UBAC1, UBAP1, UBAP2, UBC, UBE2J1, UBE2Q1, UBE2Q2, UBE4B, UBL4A, UBL5, UBP1, UBR1, UBR2, UBR4, UBXN11, UCK1, UCP2, UGGT2, UIMC1, ULK2, UMPS, UNC13D, UPF3A, UPK3B, UQCR10, UQCRB, URB1, URI1, UROS, USE1, USO1, USP10, USP20, USP24, USP36, USP42, USP47, USP9Y, USPL1, UTP25, VAPA, VBP1, VCP, VEZT, VGLL4, VMA21, VPS11, VPS33B, VPS35, VPS37C, VPS41, VPS8, VRK3, WAPL, WASHC2A, WASHC2C, WASHC4, WDR13, WDR18, WDR3, WDR36, WDR4, WDR41, WDR46, WDR55, WDR62, WDR76, WDR90, WDSUB1, WFS1, WHRN, WNK1, WRAP53, WSB1, XRCC1, XRCC5, XRCC6, XXYLT1, YAP1, YARS1, YBX1, YBX3, YIF1B, YIPF2, YTHDC2, ZBED11, ZBED4, ZBTB42, ZC3H11A, ZC3H13, ZC3H18, ZC3H4, ZC3H7A, ZC3HAV1, ZCCHC4, ZDHHC12, ZDHHC13, ZFP62, ZFR, ZFYVE16, ZFYVE19, ZFYVE27, ZGPAT, ZMAT2, ZMIZ2, ZMPSTE24, ZMYND8, ZNF133, ZNF135, ZNF143, ZNF155, ZNF185, ZNF195, ZNF200, ZNF211, ZNF227, ZNF232, ZNF239, ZNF24, ZNF263, ZNF274, ZNF276, ZNF318, ZNF335, ZNF404, ZNF43, ZNF446, ZNF598, ZNF638, ZNF668, ZNF675, ZNF692, ZNF76, ZNF789, ZNF83, ZNF835, ZNF875, ZNFX1, ZNRD2, ZP3, ZSCAN31, ZSWIM1, ZWINT, ZYX, ZZEF1

Column: Supplementary_Data2.xlsx-Nx_siMB_MDA-MB468-Unnamed_30
Caption: expressed between siMB and MB+ control cells under equivalent oxygen conditions (Tables I and **SI**)
Genes (1847): AAGAB, AARS1, ABCA7, ABCF1, ABCF2, ABHD11, ABTB2, ACADVL, ACAT1, ACAT2, ACBD3, ACCS, ACD, ACER3, ACIN1, ACOX1, ACOX2, ACP6, ACSF2, ACSF3, ACSS2, ACTN4, ACTR1B, ACTR5, ADAM15, ADAM17, ADAM8, ADAR, ADAT1, ADCK2, ADCY3, ADGRF1, ADGRG1, ADGRG6, ADPRS, ADSL, AFG2B, AFTPH, AGA, AGAP1, AGBL5, AGRN, AHNAK, AIFM1, AIP, AK4, AKAP10, AKAP8L, AKAP9, AKR1B10, AKR1C2, AKR1C3, AKR7A2, ALCAM, ALDH16A1, ALDH1B1, ALDH3B2, ALDH5A1, ALDH7A1, ALDH9A1, ALG5, ALG6, ALKBH3, ALMS1, ALPG, ALPP, ALS2CL, AMH, AMOTL2, AMZ2, ANGEL2, ANKRD11, ANKRD12, ANKRD16, ANKRD18A, ANKRD27, ANKRD52, ANKS1A, ANKS6, ANO1, ANO10, ANO9, ANP32B, ANP32E, ANPEP, ANXA7, AP1B1, AP1G1, AP2A2, AP2S1, AP3B1, AP3D1, AP5M1, APBA3, APBB3, APIP, APLF, APMAP, APOBEC3B, APOL1, APOL2, APOL3, APOLD1, ARAP1, ARCN1, ARF1, ARFGAP2, ARGLU1, ARHGAP27, ARHGAP29, ARHGAP40, ARHGAP45, ARHGEF10L, ARHGEF11, ARHGEF16, ARHGEF37, ARHGEF39, ARHGEF6, ARID3A, ARMC9, ARNT, ARPC2, ARRDC2, ARSA, ART3, ARTN, ARV1, ARVCF, ASAP1, ASAP2, ASCC2, ASCC3, ASNS, ASNSD1, ASPM, ASPSCR1, ASXL1, ASXL2, ATAD3A, ATAD3B, ATF4, ATF7IP, ATG16L1, ATG2A, ATG4B, ATIC, ATL2, ATN1, ATP10D, ATP13A5, ATP1B3, ATP2C2, ATP5F1A, ATP5F1C, ATP5PO, ATP6V0A4, ATP6V1B1, ATRAID, ATXN3, AURKA, AVL9, AZIN1, B3GNT3, B3GNT4, BACE1, BAG1, BARD1, BBS2, BBS4, BCAM, BCAP29, BCAS2, BCAS4, BCL3, BCL9L, BCLAF1, BCR, BFSP1, BICDL2, BIN2, BLTP3A, BLTP3B, BLVRA, BMS1, BRAT1, BRCA1, BRD9, BRWD1, BSG, BSPRY, BTF3, BUB1, BUB1B, C11orf24, C11orf68, C17orf58, C19orf53, C1QBP, C1RL, C1orf116, C1orf174, C20orf96, C22orf23, C2CD2L, C2orf76, C3orf52, C5orf46, C6orf132, C6orf141, CABLES2, CALML5, CALR, CAMKK2, CAMTA2, CANX, CAP1, CAPG, CAPN10, CAPN13, CAPN2, CAPRIN1, CAPZB, CARMIL1, CASKIN2, CASP4, CASP7, CBLC, CBX3, CBX8, CCDC124, CCDC134, CCDC137, CCDC14, CCDC18, CCDC28A, CCDC50, CCDC6, CCDC61, CCDC69, CCDC71, CCDC82, CCDC9, CCDC90B, CCDC91, CCDC9B, CCHCR1, CCNA2, CCNB1IP1, CCND3, CCNO, CCT3, CCT5, CCT6A, CCT7, CCT8, CCZ1, CCZ1B, CD109, CD276, CD320, CD44, CD82, CDC27, CDC42BPA, CDC42EP1, CDC6, CDCA2, CDH24, CDK11B, CDK5RAP2, CDKAL1, CDT1, CEBPZ, CELSR1, CENPF, CENPI, CENPM, CENPQ, CEP131, CEP164, CEP170B, CEP192, CEP85, CERCAM, CERS4, CFAP36, CHAF1A, CHCHD10, CHCHD6, CHD1, CHD1L, CHD4, CHEK1, CHID1, CHMP2A, CHORDC1, CHPF, CHPF2, CHRAC1, CHST12, CHST15, CHTF18, CHUK, CIAO1, CIAPIN1, CIRSR, CIZ1, CKAP2, CKAP2L, CLASRP, CLDN8, CLINT1, CLIP2, CLK1, CLPB, CLPTM1, CLSPN, CMPK1, CMSS1, CMTR2, CNBP, CNDP2, CNKSR1, CNOT12, CNPPD1, CNTROB, COA7, COG2, COG3, COG4, COG5, COL18A1, COLGALT1, COMMD10, COMMD2, COPA, COPG1, COPG2, COPRS, COPS7A, COPS9, COQ3, COQ4, COQ6, COX10, COX5A, CPAMD8, CPNE1, CPOX, CPPED1, CPSF6, CPVL, CREB3L2, CRISP3, CRNKL1, CRYBG1, CRYBG2, CSAG1, CSE1L, CSF1, CSF2RA, CSPG5, CSRNP1, CSTB, CTC1, CTNNA1, CTNND1, CTSB, CTSC, CTSH, CTSS, CTTN, CTU2, CUX1, CWC22, CXCL16, CYB5R2, CYBA, CYP20A1, CYP4B1, CYTH2, D2HGDH, DAG1, DALRD3, DAPL1, DAZAP1, DBN1, DBT, DCAF13, DCAF15, DCDC2, DCLRE1B, DCP2, DCTN1, DCTN4, DDOST, DDX1, DDX11, DDX18, DDX20, DDX21, DDX27, DDX31, DDX51, DDX54, DDX56, DEK, DELE1, DENND4A, DFFA, DGCR8, DGUOK, DHCR7, DHPS, DHRS4L2, DHRSX, DHTKD1, DHX15, DHX30, DIDO1, DIS3, DLAT, DLGAP5, DMAC1, DMAC2, DMAC2L, DMKN, DNAAF5, DNAI4, DNAJA3, DNAJB11, DNAJC10, DNAJC13, DNAJC15, DNMT1, DNPEP, DNTTIP2, DOCK1, DOCK5, DOP1B, DOT1L, DPCD, DPP3, DPP7, DPY19L1, DPYD, DR1, DSCC1, DSP, DST, DSTN, DTL, DTX2, DUS3L, DUSP11, DUSP5, DVL1, DXO, DYNC2I1, DYNC2I2, DYNC2LI1, E2F2, E4F1, EARS2, ECH1, ECHDC1, ECI2, ECM1, EDEM2, EDRF1, EEF1B2, EEF1D, EFHC1, EFL1, EGF, EGFL7, EHBP1L1, EIF2B5, EIF2D, EIF3I, EIF3J, EIF5, EIF5B, ELAPOR1, ELF1, ELF2, ELK1, ELMO3, ELP1, ELP2, ELP4, ELSPBP1, EMG1, EML4, ENDOD1, ENOX2, ENTPD6, EP400, EPAS1, EPB41L4A, EPCAM, EPHA1, EPHB6, EPHX1, EPN2, EPN3, EPRS1, EPS15, ERBB2, ERCC5, ERP27, ESPL1, ETAA1, EVPL, EWSR1, EXD2, EXD3, EXO1, EXO5, EXOC6, EXOSC10, EXOSC9, EXT2, EZR, F2RL1, F3, FA2H, FAABTP, FAAH, FAAP100, FAAP20, FAAP24, FAM110C, FAM120AOS, FAM193A, FAM193B, FAM220A, FAM241A, FAM50A, FANCA, FANCE, FANCG, FANCI, FARP2, FARSB, FASTKD1, FAT1, FAU, FBH1, FBLN1, FBP1, FBXL5, FBXO2, FBXO44, FBXO5, FBXO7, FBXW9, FCHO2, FDFT1, FDPS, FEZ2, FGFBP1, FH, FHIP1B, FIRRM, FJX1, FKBP8, FLNB, FLYWCH1, FNBP1, FOCAD, FRRS1, FTSJ3, FUT3, FXYD3, FXYD5, G6PD, GADD45G, GAK, GALNT6, GANC, GARIN5A, GART, GAS2L1, GATD3, GBA2, GBE1, GBP1, GBP2, GCFC2, GCN1, GDF15, GEMIN4, GEMIN5, GFM2, GFUS, GGA2, GGCX, GGPS1, GGT6, GIGYF2, GLB1, GLE1, GLMP, GLO1, GLRX2, GM2A, GMNN, GNL2, GNL3, GNL3L, GOLGA1, GOLGA2, GOLGA4, GOLGA5, GOLGA8A, GOLM1, GOLM2, GON4L, GORAB, GOT2, GPATCH1, GPATCH4, GPC1, GPD2, GPN2, GPR108, GPRC5C, GPRIN1, GPRIN2, GPX4, GRB7, GRHL1, GRIP1, GRIPAP1, GRSF1, GSAP, GSDMC, GSN, GSPT1, GSR, GTF2F2, GTF2IRD1, GTF3C5, GTPBP3, GTPBP8, GTSE1, GUCY1A1, GUSB, H1-0, H2AZ1, H2AZ2, HADH, HADHA, HADHB, HAPSTR1, HAUS8, HDAC1, HDAC2, HDDC2, HDGF, HDHD3, HDLBP, HEATR1, HECTD1, HECTD3, HEMK2, HEXB, HIBCH, HIP1R, HIRIP3, HJURP, HK2, HLA-A, HLA-B, HLA-C, HLA-E, HLA-F, HLA-G, HMGA1, HMGB1, HMGCS1, HMGN1, HMGXB3, HMMR, HNRNPA2B1, HNRNPAB, HNRNPDL, HNRNPM, HOMER2, HOOK1, HOOK2, HPF1, HPS4, HPSE, HR, HROB, HS1BP3, HSD17B4, HSP90AA1, HSP90B1, HSPA1A, HSPA1B, HSPBP1, HSPD1, HTATSF1, HTT, IBTK, ICA1, ICE1, ICE2, ICMT, ID3, IDH1, IDH3G, IER3, IFI35, IFIH1, IFITM2, IFNAR1, IFNGR2, IFT54, IFT88, IGHMBP2, IGSF3, IGSF8, IKBIP, IL15RA, IL17RB, IL17RC, IL17RE, IL22RA1, ILF3, IMP4, IMPACT, INCENP, INF2, INPP1, INPP4A, INPP5F, INPPL1, INTS11, IP6K2, IQCB1, IQCC, IQCE, IQGAP3, IRAK1, IRAK4, IREB2, IRF3, IRX3, IRX5, ITGA6, ITGB1BP1, ITGB4, ITGB5, ITM2C, ITPR3, ITPRID2, JDP2, JPH2, KANK1, KANSL1, KARS1, KAT14, KATNA1, KATNB1, KCTD20, KDF1, KDM3B, KDM4A, KHDC1, KIAA0586, KIAA0753, KIAA1549, KIAA1586, KIF18A, KIF20B, KIF22, KIF23, KIF3C, KLK10, KLK5, KLK6, KMT5B, KPNA1, KRABD3, KRI1, KRR1, KRT13, KRT15, KRT16, KRT19, KRT34, KRT5, KRT7, KRT8, KTN1, KYNU, L2HGDH, L3HYPDH, LAD1, LAMA4, LAMA5, LAMC1, LANCL2, LARP1, LBR, LDAF1, LDAH, LDHD, LDLRAP1, LETMD1, LGALS3, LGALS8, LGMN, LHPP, LIMCH1, LIPA, LLGL1, LLGL2, LMF1, LRP3, LRP8, LRRC37A3, LRRC61, LRRFIP1, LSM14A, LSM3, LSR, LSS, LTBP1, LUZP1, LYAR, LYPD3, LYPD5, LYPLAL1, LYRM4, LZTR1, LZTS2, M1AP, MAB21L4, MACF1, MAEA, MAGEA6, MAGEF1, MAML1, MAN1B1, MAN2A2, MAN2B1, MANEA, MAP1S, MAP3K5, MAP3K6, MAP4K3, MAP4K5, MAP7, MAP7D3, MAPKAPK3, MARK3, MAST2, MCEE, MCM4, MCM8, MCPH1, MDH2, ME1, MEAK7, MECR, MEGF6, MELK, MEN1, MESD, METTL25B, METTL3, METTL4, METTL8, MFGE8, MFHAS1, MFN1, MFSD1, MFSD6, MGAT1, MGMT, MGST3, MIA3, MIB2, MICALL2, MICB, MIIP, MIMS2, MINDY1, MINK1, MIOS, MIPEP, MIS12, MISP3, MIX23, MKI67, MKNK1, MLF1, MLPH, MMAB, MMADHC, MMP15, MMS19, MMS22L, MMUT, MOCOS, MOGS, MOK, MORC4, MORF4L2, MPC2, MPHOSPH10, MPHOSPH6, MPLKIP, MPPE1, MPST, MPV17L2, MRI1, MRM3, MRNIP, MROH1, MRPL13, MRPL18, MRPL37, MRPL39, MRPL46, MRPL47, MRPL9, MRPS27, MRPS30, MRPS35, MRS2, MRTFA, MSH3, MSRB2, MST1R, MTARC1, MTCH2, MTF2, MTHFD1, MTHFSD, MTMR4, MTRF1L, MTRR, MUC1, MUS81, MVD, MVK, MYBBP1A, MYBL2, MYEOV, MYG1, MYH14, MYL12B, MYLIP, MYO10, MYO18A, MYO1C, MYO1E, MYO5B, MYO9B, MYOF, MYORG, NAA25, NAA38, NADSYN1, NANS, NARF, NARS2, NAT10, NAXE, NBPF1, NCAPD2, NCAPD3, NCEH1, NCOA6, NCOA7, NCOR2, NDC80, NDUFA6, NDUFS4, NDUFV3, NEBL, NEDD4, NEIL3, NELFE, NFIC, NFKBIB, NFKBIL1, NFU1, NHERF1, NHERF2, NHSL3, NIBAN1, NIF3L1, NINJ1, NINL, NIPSNAP3A, NISCH, NIT1, NLE1, NLRC5, NLRP2, NLRX1, NME3, NME4, NOA1, NOC2L, NOL10, NOL11, NOL8, NOLC1, NOM1, NOP56, NOP58, NOTCH2, NOTCH3, NOXA1, NPC1, NPDC1, NPHP4, NPIPB15, NPRL3, NQO1, NQO2, NR1D2, NR1H2, NRDC, NSFL1C, NSL1, NSMAF, NSMCE1, NT5C3B, NT5DC2, NT5E, NTAQ1, NTN4, NUCB2, NUCKS1, NUCLEOLIN, NUDCD1, NUDCD3, NUDT2, NUDT5, NUP133, NUP153, NUP205, NUP210, NUP62CL, NUP85, NUP88, NUP98, NUPR2, NUSAP1, NVL, OAF, OBP2B, OBSL1, OCEL1, ODF2, OGDH, OGFOD3, OLFM4, OPTN, OSBPL9, OSER1, OSGIN1, OSMR, OSTM1, OXA1L, OXNAD1, P2RY2, P3H1, P4HB, PABPC1L, PABPC4, PACS1, PACS2, PACSIN3, PAIP1, PAK4, PANK2, PANK4, PANX1, PARK7, PARL, PARP10, PARP3, PASK, PATJ, PATL1, PAWR, PCDH1, PCM1, PCMT1, PCNT, PCNX2, PCNX3, PCNX4, PCSK9, PDCD11, PDCD4, PDCD5, PDE4DIP, PDHX, PDIA3, PDIA6, PDLIM5, PDLIM7, PDS5B, PDXDC1, PELP1, PEPD, PER3, PERP, PEX16, PEX2, PEX5, PFKL, PGAP6, PGLYRP4, PHF1, PHF19, PHF2, PHF20, PHF5A, PHPT1, PHRF1, PI4KA, PIEZO1, PIGK, PIGN, PIGP, PIGT, PIH1D1, PIK3R3, PIM3, PIMREG, PIN4, PKD1, PKD1L2, PKN3, PLAAT2, PLAAT4, PLCG1, PLD2, PLEC, PLEKHA4, PLEKHA6, PLEKHA7, PLEKHG2, PLEKHG4, PLEKHM1, PLEKHM2, PLEKHN1, PLIN3, PLK2, PLK4, PLOD1, PLPP2, PLRG1, PLXNA3, PLXNB2, PLXNB3, PMEPA1, PMS2, PMVK, PNN, PNPT1, POC1B, POC5, PODXL, POLD1, POLD3, POLDIP2, POLDIP3, POLE3, POLE4, POLI, POLR1A, POLR1B, POLR1E, POLR2A, POLR2E, POLR2J, POMGNT1, POMP, POMT1, POP1, POU2AF2, POU2F3, PPFIA1, PPFIBP2, PPIA, PPID, PPIE, PPIG, PPIL3, PPM1G, PPP1R15A, PPP1R26, PPP1R3F, PPP1R7, PRDX5, PRDX6, PREB, PREP, PRIM2, PRKAG2, PRMT2IP, PRMT3, PRNP, PRODH, PROM1, PROM2, PROSER1, PROSER3, PRP4K, PRPF31, PRPF8, PRPSAP2, PRR14, PRR15, PRR22, PRRC2A, PRRC2C, PRRG4, PRXL2C, PSAP, PSMA4, PSMB1, PSMB6, PSMB7, PSMD13, PSMD3, PSME2, PSMF1, PSMG2, PSPH, PTGFRN, PTK2B, PTK7, PTMA, PTPN12, PTPN13, PTPN23, PTPN3, PTPRA, PTPRS, PTTG1IP, PUM3, PWWP3A, PXDC1, PXDN, PXN, QPRT, QSOX1, R3HCC1, R3HCC1L, R3HDM2, RAB11FIP1, RAB17, RAB20, RAB23, RABGGTA, RABL6, RAD18, RAD23A, RALA, RALGAPB, RALY, RARG, RARRES1, RARS1, RARS2, RASEF, RAVER1, RAVER2, RBIS, RBM15, RBM19, RBM23, RBM28, RBM3, RBMX, RBX1, RECQL4, REEP5, REV1, REXO1, RFWD3, RGL3, RGMA, RGPD2, RGS19, RHOD, RHOT2, RHPN2, RIBC2, RIF1, RILP, RILPL1, RIN3, RIOX2, RIPK2, RIPOR2, RMI1, RMND1, RNF130, RNF149, RNF181, RNF207, RNF213, RNF216, RNF217, RNF25, RNF40, RNH1, RNLS, RNPEP, RPAP1, RPF1, RPF2, RPL10A, RPL13, RPL14, RPL19, RPL22, RPL38, RPL4, RPL6, RPL7L1, RPN2, RPP14, RPP40, RPS24, RPS6KA1, RPS6KA4, RPS7, RPS8, RRBP1, RREB1, RRM1, RRM2, RRP1, RRP15, RRP1B, RRP36, RSAD1, RSF1, RTL8A, RTL8B, RTL8C, RTN3, RUVBL2, RWDD4, RYK, S100A7, S100A7A, SAA1, SAC3D1, SACK1B, SACK1D, SACK1H, SACM1L, SAMD1, SAMM50, SAXO6, SBNO2, SCFD1, SCNN1A, SCOC, SCRIB, SCRN2, SCYL1, SCYL3, SDC1, SDC4, SDHAF4, SDR39U1, SEC14L1, SEC16A, SEC23A, SEC63, SEH1L, SELENON, SELENOO, SEMA3F, SEMA4B, SENP2, SEPTIN7, SEPTIN9, SERINC2, SERINC3, SERPINB5, SERTAD1, SESN2, SET, SETD9, SETX, SEZ6L2, SF3B1, SFI1, SFPQ, SFSWAP, SFXN2, SGCE, SGK1, SGO2, SH2B2, SH2D4A, SH3BGR, SH3BP4, SH3GLB2, SH3RF2, SHCBP1, SHISA4, SHLD1, SHLD2, SHROOM3, SIGIRR, SIPA1L2, SIRAL2, SIRT6, SKA1, SKA3, SKAP2, SKIC2, SKIC3, SKIL, SLC15A3, SLC16A1, SLC19A1, SLC25A1, SLC25A21, SLC25A23, SLC25A26, SLC25A39, SLC25A43, SLC25A45, SLC25A5, SLC26A6, SLC2A10, SLC2A4RG, SLC30A9, SLC35E2B, SLC37A1, SLC37A4, SLC38A10, SLC38A7, SLC39A11, SLC39A13, SLC39A6, SLC39A7, SLC3A2, SLC41A3, SLC44A1, SLC44A2, SLC45A4, SLC4A11, SLC52A3, SLC5A6, SLC75A1, SLCO3A1, SLFN11, SLFN13, SLU7, SLX9, SMAD3, SMAP1, SMARCA2, SMC5, SMC6, SMG6, SMIM29, SMPD1, SMPD2, SMTN, SMUG1, SMYD2, SMYD4, SNAP47, SNX19, SOD1, SON, SORBS3, SORL1, SORT1, SOWAHC, SP110, SP140L, SPAG1, SPAG7, SPATA20, SPATA2L, SPC24, SPCS1, SPDL1, SPEN, SPHK1, SPOUT1, SPRTN, SPTBN2, SQSTM1, SRBD1, SRD5A1, SREBF1, SRM, SRP14, SRP9, SRPRA, SRPRB, SRRM2, SRSF4, SSBP1, SSH3, SSR1, SSX2IP, ST14, ST3GAL4, ST6GAL1, STAP2, STARD3, STARD8, STAU1, STAU2, STIL, STIM1, STK11IP, STN1, STRA6, STRN4, STT3A, STX10, STXBP2, SUCLA2, SUGP2, SULT1A1, SUMF2, SUN1, SUPT20H, SURF2, SUSD2, SWI5, SYDE2, SYF2, SYMPK, SYNCRIP, SYNE4, SYNGR1, SYNM, SYTL3, TACC2, TACSTD2, TAF1B, TAF1C, TAF2, TAF8, TARBP1, TASOR, TASOR2, TBATA, TBC1D1, TBC1D13, TBC1D16, TBC1D17, TBC1D25, TBC1D4, TBCC, TBCD, TC2N, TCEA2, TCF19, TCHH, TCIRG1, TCP1, TDP1, TDP2, TELO2, TENT5B, TEP1, TFDP1, TFRC, TGS1, THADA, THAP4, THAP7, THBS1, THG1L, THNSL2, THOC3, THOC5, TIMELESS, TIMM17B, TIMM21, TIPIN, TJAP1, TJP1, TJP2, TJP3, TK1, TKT, TLE4, TLE5, TLN1, TLR1, TLR5, TM2D3, TM9SF3, TMA16, TMCO1, TMEM106B, TMEM120A, TMEM132A, TMEM134, TMEM175, TMEM177, TMEM18, TMEM187, TMEM216, TMEM223, TMEM242, TMEM25, TMEM260, TMEM39B, TMEM44, TMEM79, TMEM81, TMEM87A, TMEM8B, TMPO, TMPRSS2, TMPRSS3, TMPRSS4, TMTC4, TMX4, TNFAIP2, TNFRSF12A, TNRC18, TOLLIP, TOM1, TOP1MT, TOPBP1, TOR1AIP1, TOR2A, TP53, TP53BP1, TP53RK, TPM4, TRAF3, TRAFD1, TRAPPC10, TRAPPC12, TRAPPC8, TRIB2, TRIM24, TRIM33, TRIM65, TRIP11, TRIP4, TRIP6, TRMO, TRMT10C, TRMT6, TRMU, TROAP, TRPV6, TSC22D3, TSEN15, TSEN54, TSKU, TSLIG2, TSLIG3C, TSSC4, TST, TTC22, TTC27, TTC3, TTC32, TTC38, TTC5, TTC9, TTF2, TTYH3, TUBA1A, TUBB, TUBGCP6, TULP3, TUSC1, TVP23B, TXNDC17, TXNL1, TXNL4A, TXNRD2, TYSND1, TYW1, U2AF1, UAP1, UBAC1, UBAP1, UBAP2, UBC, UBE2J1, UBE2Q1, UBE2Q2, UBE4B, UBL4A, UBL5, UBP1, UBR1, UBR2, UBR4, UBXN11, UCK1, UCP2, UGGT2, UIMC1, ULK2, UMPS, UNC13D, UPF3A, UPK3B, UQCR10, UQCRB, URB1, URI1, UROS, USE1, USO1, USP10, USP20, USP24, USP36, USP42, USP47, USP9Y, USPL1, UTP25, VAPA, VBP1, VCP, VEZT, VGLL4, VMA21, VPS11, VPS33B, VPS35, VPS37C, VPS41, VPS8, VRK3, WAPL, WASHC2A, WASHC2C, WASHC4, WDR13, WDR18, WDR3, WDR36, WDR4, WDR41, WDR46, WDR55, WDR62, WDR76, WDR90, WDSUB1, WFS1, WHRN, WNK1, WRAP53, WSB1, XRCC1, XRCC5, XRCC6, XXYLT1, YAP1, YARS1, YBX1, YBX3, YIF1B, YIPF2, YTHDC2, ZBED11, ZBED4, ZBTB42, ZC3H11A, ZC3H13, ZC3H18, ZC3H4, ZC3H7A, ZC3HAV1, ZCCHC4, ZDHHC12, ZDHHC13, ZFP62, ZFR, ZFYVE16, ZFYVE19, ZFYVE27, ZGPAT, ZMAT2, ZMIZ2, ZMPSTE24, ZMYND8, ZNF133, ZNF135, ZNF143, ZNF155, ZNF185, ZNF195, ZNF200, ZNF211, ZNF227, ZNF232, ZNF239, ZNF24, ZNF263, ZNF274, ZNF276, ZNF318, ZNF335, ZNF404, ZNF43, ZNF446, ZNF598, ZNF638, ZNF668, ZNF675, ZNF692, ZNF76, ZNF789, ZNF83, ZNF835, ZNF875, ZNFX1, ZNRD2, ZP3, ZSCAN31, ZSWIM1, ZWINT, ZYX, ZZEF1
